Paper: PMC11758164
Gene lists read by software from the paper's tables and supplementary files (Rummagene). Names were converted to human gene symbols, whatever the organism studied; row order is not kept.

Column: CAC2-45-51-s002.xlsx-Supplementary_Table_S17-Unnamed_4
Genes (18): AGR2 CD46 CD5 CD83 CD86 CTNNB1 DUSP22 EGFR GPAM GRAP2 IL10 IL18 MAD1L1 NFIB PTPRG RECK SIRPG USP3

Column: CAC2-45-51-s002.xlsx-Supplementary_Table_S19-Unnamed_8; CAC2-45-51-s002.xlsx-Supplementary_Table_S19-Unnamed_9
Genes (44): ADGRL3 AGBL4 AGO4 AMTN ANKS1B ARSJ BBS10 BCHE CADPS2 CELF2 CFAP46 CLU CNPY1 COL24A1 CUL5 DIPK1A DPP6 FER FHOD3 GCFC2 GOLGA6L25 IPMK IQCM LRRC9 MBD5 MCC MGAT4A NBEA OLFM3 OR2M3 PERP QRFPR RGS7 SCAPER SEMA3C SLC35F2 SPRY2 SYNDIG1L TDRD15 THSD7B TIGD2 YTHDC2 ZKSCAN1 ZNF536
